Paper: PMC10590750
Source: Rummagene, which extracts columns of genes from supplementary tables. Genes are given as human symbols even where the study used another organism, and not in the table's order.

Column: mmc8.xlsx-sheet1-Table_S7_Differential_expression_of_mRNA_in_the_testes_of_roosters_with_high_and_low_sperm_motility
Genes (219): AASDH ABHD13 ACBD6 ACKR5 ACOX1 ACTG1 AHCY AKAP8 ANKLE1 ANKRD16 ANKRD26 ANKRD50 ANKRD52 ARHGEF6 ARL16 ARSH ASB18 ATP4B ATP6V0D1 ATP9A BCS1L BET1 BFAR BLACAT1 BRCA1 BSDC1 BUB1 CADM1 CALML3 CAPN8 CARHSP1 CCM2L CCT3 CDC42BPA CDIN1 CDK8 CEP120 CHAC1 CHCHD2 CHID1 CHTF8 CMC1 CMC4 COL17A1 COL2A1 COP1 CRHR2 CRNKL1 CRYAA CSNK1G2 CTIF CTSG CYP7B1 DCT DCUN1D5 DDX27 DMAC2 DNAH5 DNAJC15 DSTN DYNLRB1 EED FAHD2A FHAD1 FRMD5 GANC GBE1 GDE1 GJB3 GMPPB GNAQ GON4L GPALPP1 GPM6A GPR12 GPRC5A GRIN3B GUCA1B GYS2 GZMM HCK HCLS1 HDGFL2 HEPH HMGB3 HOXD11 ICOSLG IFT80 IGF2R IL26 IP6K2 IPO9 ITGA11 ITGB8 IWS1 KCNB1 KCNMB4 KCTD1 KDELR3 KIAA1755 KIF2B LAMA1 LOX LPP LRATD1 LRRC31 MAPRE1 MBTPS2 MC1R MDGA2 MIER2 MRPL30 MRPL37 MRPL39 MRPL51 MRPS9 MSRB1 MTFR2 MTNR1B MTRR MUC4 NCBP2AS2 NCK1 NEBL NELFB NID1 NNT NRAS NUDCD3 NUP35 NUS1 NXPE3 OARD1 OBI1 OGA OLFML2B PAQR7 PARD6A PARP11 PCCA PCDH8 PDE3B PEBP4 PFKP PHTF2 PIWIL1 PLPBP POLG2 PPL PPP3CA PRDM2 PRODH PRODH2 PRPF18 PTHLH PTP4A3 RAB4A RAE1 RALGAPB RASL10A RAX2 RBM26 RBMS3 RGPD1 ROBO1 ROGDI RSPO3 SAR1A SAXO2 SETD5 SETD7 SF3A2 SFI1 SGIP1 SH3GL3 SIDT1 SIGMAR1 SLA2 SLC10A2 SLC25A29 SLC33A1 SLC49A4 SLC8B1 SMG8 SPCS1 SPDL1 SSX2IP STAT6 SUCLA2 SUCLG1 SUPT6H SYP TBCA TBX15 TDRD12 TGFBR3 TMEM167B TMEM245 TMEM35A TMEM53 TMEM74B TOP1MT TRIM66 TSLIG3B TSPAN32 TTC36 TUBB3 TUBB6 UBE2E3 UBTD2 VIPR2 WARS1 XKR7 YEATS2 YTHDF1 YTHDF3 ZDHHC9 ZFHX4 ZNF469
